Gene lists read by software from the paper's tables and supplementary files (Rummagene). Names were converted to human gene symbols, whatever the organism studied; row order is not kept.

Genes (804): NNT ANXA11 SRSF7 LDHB DDX6 CAB39 ATXN2 PC RBM14 OXCT1 HPD DHX30 HSPB1 TSLIG3A MOV10 SLIRP IFIT5 YWHAQ ALDOB RBM38 NUMA1 RACK1 SF3A1 CNOT4 R3HDM2 EIF2A RTCA CSTF2 OLA1 ASS1 CKAP4 SLC25A5 RPL17-C18orf32 PASK CTH EIF4H DAB2 MYH10 TAGLN2 AAMDC GOT1 ALDH2 H2AZ2 U2AF1 APOBEC3B CPSF4 RGN HNRNPA3 RAVER2 TOP3B CELF2 FTL GATM SRRM1 CCT7 AMH RCC1L NUCLEOLIN GBE1 ADH5 MSI1 MRPL12 HSP90AA1 SMC3 HABP4 MRPL3 RBM17 PGM1 AARS1 FABP3 HNRNPDL MDH2 RPS28 RBM8A RBM22 KRT14 YTHDF2 ELAVL1 RPL18A VPS26A NASP TRA2B RPS11 VPS35 DEK SRBD1 CNBP RAB5C PCBP1 PRPF8 KRT8 GDI2 XPO5 RBM12B SYNCRIP AKAP1 CA2 FUBP1 TKFC RENBP FUS NCBP3 PYGM YWHAZ SERPINB6 MFAP1 NDRG1 RPA1 COL1A1 SERPINB1 ESRP1 ACTR2 DAZAP1 MRPL4 PGD DSP SUPT16H PGK1 ZNF326 FAM120A MBNL1 EIF2S2 CRK GPI MSI2 STAT1 EIF3B GK TALDO1 COPA GOT2 SCIN CKB DPP4 SSBP1 PCK1 PSME1 PFKM NCOA5 NME1 AKR1C3 AP3B1 AKR1A1 GPHN PLS3 GSTO1 STRBP USP9X SND1 EWSR1 SRSF1 UPB1 YTHDF3 VCP RBMS1 PRDX1 MRPL43 MYL9 NUDT3 HSPA12A FAH ANXA1 CORO1A RPL6 PRKAR2A PARP12 EIF4G3 CRAT CACYBP CCDC9 HADH GIGYF2 CDSN BCLAF1 HNRNPLL UPF1 SLC25A3 SUPT5H HAAO GAPDH HNRNPK SRI RBM47 ZC3HAV1 GPD1 HSPA9 SNX6 UNK KPNB1 AQP1 EHHADH AGO1 HSPD1 FIP1L1 SNX5 MRPL11 CMPK1 AKR1B1 PSMA3 ACADL PTMA CARHSP1 MRPS23 SOD1 CPEB4 TUFM DDX19B DPYSL2 FXR1 YTHDC1 CPNE3 ALDH6A1 R3HDM1 FAM133B HSD17B4 DDX1 TRANK1 MRPL57 ASPA FASTKD4 RBM26 ECHS1 CES1 WDR33 ICMT STAU1 QKI FBP1 SF3A3 H1-0 YWHAG CCAR2 SRSF9 FH PTGR2 ARHGDIA CRYAB RDX DPYS COL1A2 ACSM2B ACOT4 AHNAK IDH1 MAOB ZCCHC8 ASL SUB1 MEX3C MCAT U2AF2 DDX5 MRPL24 PURA L3HYPDH MRPS35 CAPRIN1 PSPC1 VCL CDV3 RAN RRBP1 PFN2 MIA3 MYH11 APEX1 ZC3H18 SPIN4 TCOF1 IGF2BP2 HSPA5 USP7 FLNB LRBA MYH2 HADHA ATP5F1A VDAC2 CPSF6 HSP90B1 ACSS3 HNRNPA0 SARNP SELENBP1 FTH1 NMT1 CSDE1 MPP1 ALDH1L1 CPNE1 TECTA PTER USO1 RPL7 USP5 LSM14A CSTF3 NACA MRPL44 CASC3 TNPO3 FARSA HNRNPA2B1 CNDP1 NIT2 MRPS31 RTCB CNN3 HK1 GSPT1 ANXA6 PARK7 PGM2 MTHFD1 USP40 RPL23A SART3 UMOD MRPL45 HSPA1B ACADM CAT ST13 TUBA4A SF3B4 RPS3 IDH2 RPS8 CLUH NPEPPS RNMT CAPG CPSF7 ESRP2 YTHDC2 PUM2 SMG1 MATR3 MRPS5 MRPL1 HELZ PABPC1 ALDH1A1 FLNC FTCD G3BP2 CCT4 PCBP2 PRDX2 MRPL37 SDSL CRYZ RPL3 ATXN2L TGM2 GRSF1 SEC61A1 EPB41L3 TFG PDIA3 HNRNPM KYAT3 SERBP1 RO60 THRAP3 HDGF HNRNPR NOVA2 PPIA LMNA LTA4H EIF3H SLC7A8 FBL SUPV3L1 ARHGAP1 RPS4X PATL1 PTBP2 ZC3H4 ZC3H7A YLPM1 IGF2BP3 DDX3X CLIC1 GFM2 SLC12A1 MRPL54 GBA3 SAFB MRPL28 RBFOX2 SYNE2 SNRPE RBM10 ANPEP ADAR FNDC3B QDPR RPS23 DDX46 EIF4A1 SRSF3 DHX15 PTCD2 RALY CALR TPM3 ILF3 RNH1 HNRNPH3 ZC3H7B IFIT3 HSP90AB1 HNRNPU RPS6 AP2M1 CLTC MRPL9 SUCLA2 TNPO2 TRUB2 UFM1 ZFP69B DYNC1H1 NQO2 EIF4E CTIF NES BCAT2 SAFB2 ACIN1 SRRT PRDX6 TIAL1 CAP1 RBBP6 MDH1 RC3H2 PUM1 HNRNPUL2 A1CF EIF1AY TDRD3 MRPL34 RPLP2 MRPS15 MAGOH LRP2 NUDT21 LPP RPS18 LAP3 APEH RPS16 EIF3G CCT8 YBX1 CDC42 PTMS BBOX1 MRPS14 ACTN4 YWHAH LXN EFTUD2 RBMS2 EIF5B DBNL PABPN1 RHOA TPM4 LMNB2 IREB2 RPS20 OXA1L ZFP36L2 PPFIA1 LARP4 EIF3D NHERF1 EIF3L HNRNPL RPS25 RNPS1 NUDC PPP2R1A COPG1 EIF4A3 SRSF4 EZR EDF1 CNOT1 ACO1 EIF4G1 MRPS18B ACTR3 CCT3 RPL34 VAT1 EIF3A UBA52 SSB RBM4B MYH14 PTCD3 RBPMS2 HNRNPD RPL31 MRPL2 MRPL19 DHX9 HNRNPC TRIM56 UBA1 SAR1A GSR DDC KIF1C ETF1 AKAP12 PSMD7 HBB MYEF2 TKT PRRC2A TXN HP1BP3 EIF4EBP3 CNOT2 SLC25A4 AGL PSMD2 LGALS9 NONO HSPA8 NCBP1 LRPPRC RPSA EIF3J VIL1 RAB11FIP5 SPTBN1 ACY1 GALM CCAR1 LMNB1 AQR SUCLG2 ELAVL4 USP10 HMGB1 FASTK LDHA HNRNPAB RPS2 RPL10A PNP PRMT1 VIM IQGAP2 AKAP8L RBMX KHSRP PRPF40A SF3B3 TPR API5 TIA1 RBM5 RBMS3 HNRNPUL1 BPNT1 ATP6V1A MRPL48 TAGLN MTARC2 PSMA4 RPS12 EIF2S1 TSLIG3B CSTF2T PDZK1 PAIP1 DDX39B LASP1 EIF3E TUBB4B ZC3H11A RBPMS MTPAP RPL28 NDUFV3 PA2G4 SPEN PABPC4 POLR2A ZCCHC24 SF3B2 AGO2 RPL8 GSN FLNA GADD45GIP1 BASP1 GGCT RPS3A DHX29 CALB1 SPTAN1 MRPS30 TUBB PHGDH ZNF207 FASTKD2 GCN1 ZFP36L1 YWHAB SRSF5 CSE1L EEF2 PDIA4 MRPS26 STRAP HDGFL2 SAP18 DDX17 TRIM25 MRPL18 AKAP8 PDCD6IP EEF1D U2SURP SHFL MRPL13 YBX3 TWF1 G3BP1 PTBP3 SNRNP200 RPL14 NXF1 HSPA4 AHCY EEF1A1 CPEB3 AKR7A2 ATP1A1 ABAT BICC1 SFPQ LARP4B PNN PTBP1 HNRNPA1 H1-4 POLR2B RBM39 RPS27 HNRNPH1 CANX LYPLA1 FARP1 TNRC6B XRN2 SRSF10 ACADSB EDC4 SF3B1 DKC1 FNDC3A TNPO1 PLEC PCK2 L3MBTL1 SET TAF15 DES RPS15 ENO1 RBM3 EEF1G ATP5F1B FAM120C BCL2L13 YTHDF1 LCP1 ANXA2 RPS5 PEBP1 ANXA5 UFL1 RBBP7 SNRPA MBNL3 ABLIM1 RBM15 PRRC2C HNRNPF FARSB SLC4A4 STAU2 EIF4A2 RBM45 CCT6A S100A14 STIP1 DMGDH DHX36 RPL5 MRPL41 MKRN2 MACROH2A1 MRPL38 RC3H1 PURB ALDH4A1 FKBP4 MTHFSD RMND1 TCP1 CFL1 DHX8 SRSF2 H1-3 KTN1 SRRM2 BHMT CAPN2 PBLD IQGAP1 RPL15 RPS15A CSTF1 DDB1 CPEB2 CNDP2 GRHPR KPNA4 FKBP5 EPRS1 PSAT1 ANXA7 SDHA RPL7A CHERP PPIL4 HOGA1 GLUD1 PEPD UTP4 EEF1A2 ZC3H14 CRYL1 MRPS18A UBAP2L ZFR FUBP3 SEC31A ALDOA SNRNP70 RAB1A CELF1 TARDBP FXR2 HNRNPH2 RPS9 SNX2 EIF4G2 EPS8L2 PACSIN2 CLIC4 HDAC6 RPLP0 PRPF19 ATP6V1E1 ILF2 TLN1 SORD TRIM28 KHDRBS1 ZRANB2 MSN LARP1 MRPS10 GFM1 ACO2 SMS NPM1 ALDH9A1 MIA2 PKM DDX42 PUF60 CCT2 RPL13A RPL12 DDAH1 FMR1 ALYREF CCT5 CNOT3 ETFB MRPS9
Column: mmc15.xlsx-Tabelle1-Unnamed_40

Genes (719): RBM10 UPF1 OLA1 HADHA MRPS26 R3HDM1 LSM14A GCN1 MRPL45 DDX46 RPS18 UBA52 FUBP3 CSDE1 SRI ANPEP BCL2L13 SFPQ ALDH1L1 CPEB2 SCIN SLC4A4 ATXN2 KHDRBS1 ILF3 PURA ATP5F1A STRBP RGN API5 MRPS31 SAFB MTHFD1 NUCLEOLIN GAPDH ANXA6 VCP SNX2 CPSF6 ALDH1A1 CARHSP1 SART3 EIF4EBP3 TUBA4A ACO2 RPS6 EIF4H ANXA5 SOD1 RAVER2 COPG1 DHX30 GSTO1 FAH MDH2 HDGFL2 ACADM ADAR TRIM56 TWF1 TSLIG3A MTARC2 HK1 MRPL28 EIF4G1 A1CF HSPA12A SMS CRAT DSP MRPL18 RPS8 RAB1A QKI DDX1 ZC3HAV1 SLC25A3 UBA1 TPM4 MRPS18B SRSF10 HNRNPM GOT2 RAB11FIP5 HNRNPD HNRNPLL EIF3B ZNF207 ALDOA RBM3 CPEB3 TDRD3 ZNF326 USP40 CCT3 BPNT1 FUS LARP1 U2SURP HNRNPK FUBP1 ZC3H4 SPTAN1 TSLIG3B HSPD1 PCBP2 SND1 FMR1 EFTUD2 CLUH EWSR1 LPP RCC1L FASTKD4 EDC4 IDH2 TCOF1 TRIM28 RNMT TAGLN TPR IGF2BP2 PTBP1 CSTF3 CKAP4 STAT1 FNDC3A FARSA CCDC9 RBPMS FXR1 UBAP2L CNDP2 IQGAP1 FH PSMD2 AQR PUF60 SRSF3 TIAL1 H1-0 HSP90B1 PASK MRPS14 TUBB MTPAP WDR33 MFAP1 HELZ STIP1 FASTKD2 RACK1 AMH NOVA2 ASL SRSF2 RO60 FTL ESRP2 EIF4A2 HSP90AB1 PGD FASTK CCT2 DDX39B ATP6V1A LARP4 RTCB PDIA4 LCP1 EIF4G2 MRPL11 HNRNPUL1 GOT1 TKT CNOT1 EIF2A HNRNPA1 AKAP12 NES SNRPE RBM12B NCBP1 MDH1 VAT1 SF3B3 SAP18 UFM1 CKB RBM39 EIF2S1 TECTA DPP4 AKR7L PPFIA1 ENO1 GADD45GIP1 HSPA5 RBFOX2 HSD17B4 ZFR YTHDC2 PAIP1 ZRANB2 LRBA AP2M1 PLS3 DAZAP1 EIF3G MIA3 HNRNPDL CSTF2 PRRC2A FAM133B RPS27 ALDH4A1 MRPL38 MKRN2 ACO1 TNPO3 TCP1 EEF1D YLPM1 FLNB YTHDF3 CALB1 TNRC6B CAP1 ETFB CCT4 PARP12 TUFM DDB1 SMG1 R3HDM2 CAB39 NNT SLC25A4 MRPS5 REP15 CTH PPIL4 PABPN1 POLR2B PSAT1 LASP1 NXF1 CMPK1 RPS9 MRPL54 MRPL2 SSB ALYREF RPL28 ASPA PBLD MRPL44 VPS26A EIF4A3 ECHS1 IDH1 CCT5 RNPS1 GLUD2 PPP2R1A FAM120C SRRT CTIF SRSF5 CRK MRPL48 BBOX1 VIL1 G3BP2 PABPC4 BHMT ACSS3 ALDH2 CLTC NIT2 CNOT2 TARDBP RAB5C CCT7 DKC1 RPS11 TALDO1 GDI2 POLR2A FKBP4 SRBD1 RBM22 UPB1 RC3H2 PDZK1 MRPL19 CNN3 S100A14 CDV3 PTBP3 HNRNPH2 RBBP6 ZC3H7B GSN ARHGDIA MSN SARNP TFG PRPF19 PCK1 CES1 PTGR2 SEC61A1 APEH PEPD HSPA4 DYNC1H1 TUBB4B MRPL24 PSPC1 RDX USP9X USP10 ILF2 HNRNPUL2 TNPO1 HNRNPH3 ALDOB CPSF4 LTA4H CAPG GATM U2AF2 MRPL37 FAM120A EIF3J MRPL34 NUMA1 MAGOH QDPR NQO2 CNBP SRSF1 PRDX6 ZCCHC8 TGM2 PUM2 MRPS9 MYEF2 RBM26 MRPL57 CLIC4 MYL9 CASC3 SRSF4 HDGF AARS1 CORO1A DPYSL2 RBMS2 PDIA3 PRDX1 TRIM25 IGF2BP3 PLEC NPEPPS SSBP1 SUCLG2 PCBP1 NCOA5 DDX5 SLC12A1 EIF3E EIF4G3 ACY1 ETF1 GFM2 COL1A2 DDX3X HABP4 FLNA SRRM2 RPL3 MACROH2A1 SUPT5H XPO5 MBNL1 ANXA11 LRPPRC KIF1C HNRNPH1 MRPS30 MRPS18A ELAVL1 CELF2 COL1A1 TOP3B MATR3 H1-3 HNRNPL SDSL CNOT3 SLIRP CELF1 UFL1 RHOA USO1 HSPA9 EIF5B RMND1 CPSF7 DHX36 EIF3A MRPL43 AKR1A1 NME1 DDX6 AKAP8L RBM17 GBE1 CALR EIF4E EHHADH ST13 SHFL IQGAP2 PURB LYPLA1 ACTR2 PSMA4 FARP1 MSI2 MCAT SPIN4 YWHAQ RBM45 EDF1 SLC7A8 CACYBP SERBP1 MRPL41 DDX19B ANXA1 STRAP RPS15A AGL TAF15 EZR SPTBN1 GPI ANXA2 VCL AHCY PARK7 SAFB2 AKR1B1 LMNB2 RPA1 PRPF40A YBX3 TRUB2 KRT8 MYH11 GPHN RPS3A PRKAR2A LDHA GRHPR EPS8L2 CPNE3 PRDX2 SMC3 BICC1 SEC31A NUDC ZC3H18 SERPINB1 VIM DAB2 HADH FKBP5 KYAT3 EIF3H FTCD DHX9 HPD TKFC RBPMS2 IFIT5 CDSN PSMA3 UTP4 PHGDH ABLIM1 HNRNPR KTN1 CRYL1 MBNL3 ZFP36L2 TLN1 LMNB1 CAT SNRNP200 PSMD7 L3MBTL1 FABP3 PNP SNRPA TRA2B UMOD APEX1 RBMS1 FNDC3B RENBP ZFP69B PFKM CAPN2 PGM2 RBM5 MRPS23 TIA1 MRPL3 GRSF1 RTCA EEF2 SUB1 RPS28 CCT6A ACTR3 ASS1 GALM PUM1 RBM14 SYNCRIP GFM1 CANX TNPO2 PACSIN2 GSPT1 RPS3 CHERP PYGM ABAT TRANK1 SLC25A5 FBL PCK2 PTCD3 GSR NMT1 IREB2 EPB41L3 SRRM1 EIF3D PNN PTBP2 MOV10 MRPL13 ICMT SUPV3L1 MYH14 CPEB4 DES H2AZ2 HSP90AA1 CNOT4 RPS12 LAP3 MRPL12 THRAP3 DHX8 ARHGAP1 LMNA BCLAF1 CA2 STAU1 ZCCHC24 KPNB1 SRSF7 FXR2 ACADSB ACTN4 SF3A1 YTHDC1 MEX3C SELENBP1 MRPS10 GGCT PRMT1 FBP1 YWHAB USP7 ANXA7 YWHAH AQP1 PKM NCBP3 RPL6 RBM38 HSPB1 SNRNP70 GPD1 NASP PTCD2 MRPL9 NUDT3 MRPL4 RNH1 MSI1 PTER DHX29 PSME1 PATL1 OXA1L DMGDH CNDP1 FLNC ZC3H14 PRPF8 CSTF2T SORD GBA3 CPNE1 NONO AKAP8 ADH5 CRYZ EIF2S2 KPNA4 GLUD1 COPA AGO2 DDAH1 SPRR1A PGK1 CCT8 ATXN2L SF3B4 L3HYPDH MAOB RPL10A ACADL RPL7 SAR1A MTHFSD ZFP36L1 CRYAB SDHA STAU2 RC3H1 DHX15 GIGYF2 VDAC2 SUCLA2 RBMS3 PABPC1 DPYS HDAC6 USP5 RRBP1 CAPRIN1 EPRS1 AKAP1 UNK KHSRP RALY SRSF9 EEF1A2 SNX6 HSPA8 XRN2 HNRNPU IFIT3 DDX42 RBMX CDC42 AP3B1 CSTF1 LRP2 ALDH6A1 RBM8A NDRG1 VPS35 YTHDF1 SPRR1B U2AF1 OXCT1 SF3A3 RBBP7 HP1BP3 G3BP1 RPS5 SF3B2 CSE1L HAAO CCAR2 RPS23 LXN EIF4A1 RBM47 MRPS15 YTHDF2 BCAT2 RBM15 ATP1A1 HOGA1 PTMA EIF3L SYNE2 DBNL SUPT16H ZC3H7A RPS25 PRRC2C PC ELAVL4 CCAR1 ESRP1 DDC
Column: mmc15.xlsx-Tabelle1-Unnamed_46; mmc15.xlsx-Tabelle1-Unnamed_47

Genes (559): ANXA2 PA2G4 PLPBP ACAA2 DSP SARNP BICC1 RAVER2 GTF2I ZC3H4 PTBP3 CAPRIN1 LARP4 KHK HDLBP RDX TPM4 IGF2BP3 ESRP1 HSPB1 MAPRE1 TNPO2 YWHAH THRAP3 ILF2 ZNF326 PLEC SEC61A1 AQR PCK2 CCAR1 GAPDH ALDH7A1 YWHAB LDHA USP14 CBX3 EIF4G2 PRKDC WDR1 GIPC2 SUCLG1 HNRNPA2B1 ACLY YWHAQ BCLAF1 SYNCRIP AKAP12 EIF4G3 PSME1 RPL15 UCHL1 CKAP4 KPNB1 SUPT5H RBMS2 KIF21B AGO2 FASTKD2 FLG2 KRT8 SAP18 ADK CCT2 CNDP2 SNX2 SMG1 ALDH4A1 ANXA7 SYMPK STOML2 PURA FLNB EIF4A2 ALDH1A1 PC GDA CAPN1 TUBB GLS USP10 FBP2 EEF1G SFPQ SRSF6 TOP3B ESRP2 ALDH9A1 AKAP8L CPT1A ACSF2 MRPL24 UBA1 FAM120A CANX MARCKSL1 SERBP1 RPL14 EIF4A3 TPI1 ANXA6 MSN IDH1 PFN1 BKGD XRCC5 ACTR2 RPSA SAE1 ENO1 CCT5 RPS11 NASP LRRFIP1 SNRPA NIT2 PRMT1 UFM1 RPL7A TPR MTERF3 APOBEC3F PHF5A SRSF9 TSNAX NPM1 GRSF1 YTHDC1 MRPL37 TCEAL3 BCAP31 GLOD4 GRB2 HSPA4 CA2 ACO1 ATXN2L RNMT P4HB HMGN5 CASC3 EIF5 IDH2 MRPS23 EIF3G ETFB HUWE1 ATP6V1A EPB41L2 LRP2 MRPL54 LDHB NUMA1 MFAP1 CSTB HNRNPL FLNA HNRNPUL2 LMNB1 ADH5 HSPD1 ILF3 CPEB4 PUF60 CCT7 EIF4A1 DYNC1H1 AKAP1 SON BHMT TNPO1 AKAP8 RPS17 DDX3X EFTUD2 AKR1C3 PLS3 PARK7 SLC17A3 CLIC4 GSPT1 RPA2 TSN NUDC SCIN KHDRBS3 GPX3 DHX9 ULK4 MSI2 RAD23B GYG1 RAD50 HNRNPUL1 RPS7 PSME2 TPM3 FTH1 PTER S100A11 DDX39B ALB LRPPRC ITGB1 FKBP4 GPD1 COQ9 PCBP1 USP5 PBLD SF3A2 PURB PTGR1 HELZ A1CF ATXN2 NAP1L4 LARP1 EIF5A PTCD1 RO60 PDIA4 HSPA5 MRPL3 HNRNPDL BAG3 DDX19A RPS3 ALDOA PSPC1 PTBP1 FASTKD4 SLIRP TUBA4A HNRNPA3 ANXA5 STRAP ACY1 PRRC2C CALB1 HDGFL3 GSTO1 SNRNP200 GSPT2 TXN HNRNPM YTHDF1 ALDH6A1 GSTA2 BASP1 ASS1 SLTM DDX19B DFFA SRRT RPL22 ECHS1 NOVA2 RBM45 PABPN1 RBM17 EIF4G1 LMNA TLN1 TGM2 RPL5 SHMT1 SS18 HSP90B1 EIF3J SF3A1 HK1 NSFL1C HNMT SPTBN1 DDX17 RPL12 PARP12 COTL1 CMBL HNRNPD SND1 PDCD6IP RPL7 PDIA3 HNRNPA0 TUFM SRSF3 SPTAN1 HOOK3 PATL1 EEF1B2 RPS2 CELF1 PABPC1 MVP OSBP PABPC4 HDAC6 TRIM25 CELF2 SAMHD1 MDH1 EWSR1 XRCC6 SAFB2 GATM EEF1D HNRNPF MTHFD1 NES CCT8 TAF15 CAST RNF213 PRDX1 FUBP1 TKT YBX3 PPIE BDH2 TRANK1 CTTN SRSF2 SHFL RALY PSMA1 SSB CAPG RPL3 SNRPB2 SF3A3 PRPF8 GDI2 NUCLEOLIN HNRNPR SULT1C2 ALYREF PAIP1 ANXA4 XRN2 DYNC1LI2 GBE1 HSPA9 BBOX1 TRA2B MRPS27 ZFR ACO2 CCT4 ALDH1L1 CALD1 MOV10 ATP5F1B NUDT5 G3BP2 SRRM1 PAN2 FABP3 NOVA1 RBM4 HNRNPH1 CPSF7 MKRN2 RTRAF AGL RRBP1 MTPAP ZC3HAV1 FAM120C VWA8 KHSRP TCOF1 HNRNPC HSPE1 DHX36 NUDT16L1 ETF1 ACAT1 CDC37 NUDT21 RBM12B PTBP2 CACYBP EHHADH G3BP1 ZC3H18 HNRNPAB VCP UBAP2L ALDOB RPS5 PPP2R1A TNRC6B MYH9 THUMPD1 KHDRBS1 PTCD3 ARHGDIB YLPM1 NUCKS1 SART3 ZC3H14 RPS12 ERI3 PSMD2 CSDE1 EIF3B RBM47 HSP90AA1 USP7 ATP1A1 UPF1 CAND1 SERPINA3 CSTF2 ADAR TAGLN MRPL1 PRKAR2A FXR1 ARHGDIA GSR RBM12 HNRNPU YTHDF3 SRSF4 FUBP3 HSPA8 CFL1 STAT3 DDX5 ZNF207 TCP1 TSLIG3B LACTB2 HDGF GLUD1 EIF3L HSP90AB1 RAN ACTN4 TBC1D9B FABP1 MYEF2 IGF2BP2 PUM1 SYNE2 RPL11 TP53BP1 CLIC1 YBX1 UFL1 ACADM CPSF6 SRSF7 CRYZ DHX30 PPIA MRPL41 MATR3 PCBP2 FKBP5 HSPH1 IMPA2 DDX1 TALDO1 CAB39 SRSF5 CHERP FNDC3A EEF2 CCT6B RAB7A TIA1 NONO EIF4B PKM RPN1 API5 FXR2 ACIN1 ANXA11 QKI SNRPC RECQL FGG HNRNPH3 CIRBP YWHAE LCP1 SUB1 STRBP MRPS15 TIAL1 RARS1 RBMS3 RBM8A EZR KTN1 MRPS5 MARCKS SUCLA2 DHX33 STAU2 PFKL SEC31A SAFB HEXIM1 ATP5PB PRDX2 EPRS1 SELENBP1 ZC3H11A PCCA PLIN3 RBM14 PPA2 ELAVL1 MRPL11 LTA4H TDRD7 CCAR2 IQGAP1 TARDBP HNRNPH2 ZC3H7B EML6 CACNG2 EIF3E SUCLG2 PGM1 U2AF2 MAP4 PUM2 SRSF1 DDX6 CNOT1 PHGDH ZC3H7A YWHAZ SF3B1 TFG ZG16B AK4 SSBP1 SARS1 HNRNPK AKR1A1 ZCCHC24 EIF2S2 GSN PGK1 PEBP1 ECH1 TRNAU1AP RALYL AHNAK AHCY
Column: mmc16.xlsx-Tabelle1-Unnamed_20

Genes (335): PURB TNPO2 LDHB AGL ILF3 GPD1 PGM1 SUB1 GAPDH FASTKD4 SPTAN1 GSR HNRNPK RPL7 TPM4 AKAP8 ACADM ACIN1 ZC3H14 SUCLG2 TKT MTPAP HSPA8 ALDH1L1 HSP90B1 ATP6V1A PGK1 CELF1 ZC3HAV1 SRRT RBM8A STRBP GBE1 HSPD1 RPSA EIF4A2 FAM120A EIF4A1 ACO2 TCP1 TNPO1 AGO2 PSPC1 RBM17 SERBP1 TIAL1 LRPPRC CANX ADAR TPM3 RBM12B PUM1 FLNB YWHAH TNRC6B SMG1 LMNA HNRNPC NUCLEOLIN CKAP4 RBMS2 LDHA CAB39 TSLIG3B SYNE2 EIF4G2 ATXN2 DDX6 RALY SND1 EIF3G FASTKD2 FXR1 EHHADH HNRNPUL2 SEC31A SRSF4 GSPT1 VCP PDIA4 HNRNPH2 ZC3H11A RPS12 MDH1 PDCD6IP PRKAR2A RPS2 USP5 G3BP2 UBA1 GRSF1 SSBP1 SYNCRIP PARP12 IGF2BP3 DDX39B TRIM25 FXR2 THRAP3 PBLD YWHAZ SLIRP IDH2 EIF3B AQR SRRM1 CNOT1 ATP1A1 SSB AKAP12 NOVA2 PPIA HSPA5 ANXA5 DDX5 HNRNPH1 HNRNPUL1 AHCY CAPG STAU2 RPS5 HDAC6 YBX1 CALB1 SAFB HNRNPF RAN USP10 SUPT5H TLN1 CCAR2 PTER SRSF2 PLS3 RPL7A AKAP1 FTH1 ACO1 TPR CCT5 PC SFPQ TARDBP MRPL1 RPS11 ALYREF DYNC1H1 BHMT EIF3L MSI2 ANXA11 MRPS23 HK1 FUBP1 USP7 FABP3 IDH1 YWHAB SRSF5 SEC61A1 PTBP2 AHNAK MOV10 ZC3H7B ATXN2L UFL1 CCT4 RPS3 HNRNPU ARHGDIA BCLAF1 HNRNPAB HELZ CCT2 EFTUD2 UBAP2L RPL5 TRA2B ACY1 NES MRPL3 PEBP1 PTBP3 SF3B1 ESRP2 CNDP2 PRRC2C EEF1D RBMS3 ALDH9A1 MSN MFAP1 ZCCHC24 SCIN SRSF7 DDX17 CCT8 DDX3X CSDE1 GSN ECHS1 RBM47 RPL3 ANXA7 ASS1 YTHDF1 LARP4 EIF4A3 FNDC3A YLPM1 CCT7 PABPN1 KHSRP KPNB1 BICC1 PRMT1 PABPC4 DDX19B EIF4G1 API5 A1CF ELAVL1 TFG KHDRBS1 LMNB1 CELF2 YWHAQ SNRNP200 HNRNPH3 ETFB FAM120C HNRNPA2B1 YTHDF3 EIF4G3 AKR1A1 TIA1 LTA4H EEF1G ALDH6A1 ESRP1 IGF2BP2 MRPL11 PKM NUMA1 RBM14 LARP1 MKRN2 ALDH4A1 PDIA3 PLEC SRSF1 FLNA CFL1 PURA NUDC DDX1 SUCLA2 MTHFD1 ANXA6 UPF1 PSMD2 FKBP4 PA2G4 HNRNPM RDX FUBP3 UFM1 SF3A3 EZR ILF2 NONO HNRNPR PSME1 ZFR EIF3J DHX30 ACTR2 EEF2 HSPA9 SAFB2 CA2 CHERP SF3A1 ANXA2 ADH5 SNX2 STRAP PUF60 GDI2 ETF1 PATL1 TGM2 LRP2 TOP3B ENO1 DHX9 GLUD1 SRSF3 CPEB4 LCP1 PRPF8 TALDO1 CRYZ MRPL37 PTBP1 PCBP2 PABPC1 CPSF6 G3BP1 ZC3H7A MRPS5 HSP90AB1 TXN NPM1 QKI EIF3E HNRNPL PTCD3 MYEF2 KTN1 ACTN4 TAGLN MATR3 IQGAP1 PRDX2 SPTBN1 ALDOB CAPRIN1 PUM2 DHX36 ALDH1A1 HSPA4 HNRNPD PAIP1 PCBP1
Column: mmc20.xlsx-Tabelle1-Venn_diagramm_of_RBPs_from_pig_mouse_and_human

Genes (68): SARNP BBOX1 CCAR1 RPL12 RAVER2 CPSF7 SNRPA TUBA4A ALDOA TAF15 EPRS1 NIT2 RNMT ATP5F1B TRANK1 MRPL24 PCK2 HNRNPA3 DSP SELENBP1 CASC3 NUDT21 HNRNPDL SAP18 SHFL SRSF9 CSTF2 PARK7 MRPS15 AKAP8L ZC3H18 NASP GATM AKR1C3 U2AF2 HSP90AA1 KRT8 HNRNPA0 FKBP5 XRN2 TCOF1 RO60 CLIC4 SART3 TUFM EWSR1 HSPB1 HDGF MRPL41 RPL14 PHGDH ZNF207 MRPL54 RBM45 ZC3H4 PRDX1 CACYBP ZNF326 YBX3 RPL15 BASP1 RRBP1 YTHDC1 CLIC1 TUBB GSTO1 PPP2R1A EIF2S2
Column: mmc20.xlsx-Tabelle1-Unnamed_1

Genes (222): CLUH TKFC ARHGAP1 SNX6 GOT1 RBM4B RBM15 ACSM2B RC3H1 MIA3 TSLIG3A RBMS1 RC3H2 FBL LMNB2 VDAC2 OXCT1 SRSF10 HSD17B4 DHX15 CRYL1 PDZK1 CPEB3 RNPS1 R3HDM2 EPB41L3 VIM SLC25A4 RBM10 NDRG1 LPP APEH SUPT16H HAAO TWF1 NACA GALM IREB2 RPLP0 CORO1A DAZAP1 IQGAP2 LAP3 GGCT GCN1 RGN CNBP MYH11 OLA1 RBFOX2 PTCD2 ATP6V1E1 HADH CRAT MRPL28 FNDC3B LYPLA1 PRPF40A SF3B4 HBB MRPS10 VPS35 MRPS31 MRPL19 LRBA KIF1C SF3B2 RACK1 ELAVL4 CPEB2 SNX5 AP3B1 EIF5B FUS RPL34 ACADL SNRNP70 TRIM56 RPS6 ALDH2 RBPMS ANXA1 SMC3 CCT6A HADHA RBPMS2 PRDX6 ASL SRI ABAT FMR1 BPNT1 NPEPPS UMOD EDC4 DDX46 FARSB MRPL44 EIF3A COPA GK SORD SET CAT POLR2A PSMA4 DPYS RPS20 USP9X HABP4 SDHA RPS18 MRPL13 DMGDH AGO1 MSI1 CAPN2 FTCD SLC25A5 CES1 LASP1 USO1 STIP1 PSMA3 RPS15A HNRNPLL MBNL1 COL1A1 SLC12A1 YTHDF2 RNH1 CCDC9 SOD1 VIL1 RAB1A R3HDM1 MBNL3 FARP1 CTH MDH2 GFM2 MRPS35 DPYSL2 HMGB1 RBBP6 GIGYF2 LARP4B FAH SPEN YTHDC2 FH NXF1 STAT1 HSPA12A VCL CPNE1 DHX29 MRPL45 FTL PRRC2A MRPS9 RPL8 TAGLN2 RBM39 EIF3D S100A14 BCL2L13 PFN2 PRPF19 QDPR NDUFV3 GOT2 HPD MIA2 RTCB RPS9 EIF3H GPHN DDB1 NMT1 CLTC TRIM28 COPG1 CSE1L RPS4X EIF2S1 SRRM2 PGD SLC25A3 ACADSB SUPV3L1 FBP1 DAB2 MYH10 MYH14 GFM1 CCT3 DES RBM5 CNOT4 POLR2B ST13 FARSA HSPA1B COL1A2 LSM14A STAU1 PCK1 GPI DDX42 CPNE3 EEF1A1 RBM26 MRPS30 MRPL12 ZRANB2 SLC4A4 RPL23A SF3B3 ANPEP TDRD3 HP1BP3
Column: mmc20.xlsx-Tabelle1-Unnamed_2

Genes (81): TBC1D9B GTF2I HSPH1 PPA2 HDLBP YWHAE TRNAU1AP HMGN5 GYG1 CAST EIF5 BDH2 RPS7 MAP4 TPI1 BKGD GLS SUCLG1 WDR1 SHMT1 RPL22 MVP EIF5A RPN1 DYNC1LI2 GDA NSFL1C RBM12 TSN RNF213 ADK HOOK3 MYH9 CPT1A DDX19A ACLY STAT3 CAND1 MRPS27 AK4 PSME2 ANXA4 CALD1 CAPN1 TDRD7 NUCKS1 NOVA1 PTCD1 ACAT1 SON USP14 VWA8 ARHGDIB GSTA2 SULT1C2 GLOD4 HUWE1 SRSF6 RAB7A FGG ACSF2 BAG3 PFN1 CTTN BCAP31 ALDH7A1 CDC37 ITGB1 P4HB FABP1 EPB41L2 LACTB2 ACAA2 PCCA PFKL RBM4 TSNAX OSBP SERPINA3 LRRFIP1 EIF4B
Column: mmc20.xlsx-Tabelle1-Unnamed_3

Genes (179): HNRNPA1 MAOB RPS28 PPFIA1 ASPA RPS8 DDC RBM3 RPLP2 SPIN4 KPNA4 DKC1 RBM22 UPB1 PPIL4 RPL6 VPS26A MRPL38 H1-3 PACSIN2 ACTR3 MYL9 RHOA CRK U2SURP PTMA OXA1L AMH KRT14 PTGR2 NCOA5 SAR1A GADD45GIP1 CKB MRPL2 RBM38 H2AZ2 MRPL57 U2AF1 EIF4E HDGFL2 MRPL9 ZFP36L1 MRPL43 TECTA RBBP7 RPA1 EIF1AY CPSF4 CNOT3 YWHAG XPO5 SDSL RTCA IFIT3 CAP1 RBMX SLC7A8 MYH2 RPS3A DDAH1 CDSN AP2M1 RPS23 RPS27 PASK EIF4H RPS15 MRPS18A CSTF3 NNT EPS8L2 EDF1 LXN APEX1 RENBP RPL13A RAB11FIP5 TRUB2 NHERF1 EIF4EBP3 PSMD7 BCAT2 EIF2A MRPL34 CALR DHX8 CSTF1 DPP4 L3MBTL1 MRPL4 RPL28 AQP1 FAM133B FLNC KYAT3 CNDP1 RMND1 CDV3 CSTF2T MCAT PNN NCBP1 AARS1 ACOT4 HOGA1 AAMDC PSAT1 DEK RPL18A PEPD MRPS18B MEX3C PNP ABLIM1 UNK APOBEC3B PGM2 MPP1 GRHPR RPS16 PYGM AKR1B1 SRBD1 CDC42 CARHSP1 AKR7A2 H1-0 ZCCHC8 LGALS9 CNOT2 RAB5C TNPO3 SMS RPL31 UTP4 NUDT3 TUBB4B MACROH2A1 IFIT5 NQO2 SERPINB1 NME1 USP40 ZFP69B ACSS3 MRPL48 SNRPE FASTK ATP5F1A GBA3 CRYAB ZFP36L2 CTIF RPL17-C18orf32 PTMS L3HYPDH RCC1L CMPK1 MTHFSD MRPS14 MRPL18 FIP1L1 PFKM SERPINB6 RPS25 UBA52 RPL10A CNN3 DBNL EEF1A2 NCBP3 ICMT H1-4 MRPS26 WDR33 MAGOH MTARC2 VAT1
Column: mmc20.xlsx-Tabelle1-Unnamed_4

Genes (75): RPS17 ATP5PB PSMA1 ERI3 S100A11 CMBL SF3A2 IMPA2 NAP1L4 RTRAF KHDRBS3 THUMPD1 PRKDC ECH1 HSPE1 SS18 RAD50 CSTB SAMHD1 STOML2 MARCKSL1 ALB PLPBP EEF1B2 PTGR1 XRCC6 SLTM MTERF3 ZG16B SYMPK TCEAL3 COTL1 GPX3 KHK RARS1 RPA2 APOBEC3F RPL11 CACNG2 MARCKS NUDT5 DFFA HEXIM1 RALYL SARS1 NUDT16L1 PHF5A GRB2 RAD23B HDGFL3 KIF21B RECQL SNRPC PAN2 CIRBP ULK4 PLIN3 SLC17A3 SNRPB2 PPIE UCHL1 XRCC5 FBP2 MAPRE1 EML6 CCT6B DHX33 SAE1 CBX3 COQ9 GSPT2 TP53BP1 HNMT FLG2 GIPC2
Column: mmc20.xlsx-Tabelle1-Unnamed_5

Genes (45): RENBP PTGR1 DPP4 AQP1 ACSS3 MTARC2 UPB1 HOGA1 DDC ASPA MYL9 BBOX1 SLC17A3 ULK4 NUDT3 RMND1 SPIN4 MAOB TCEAL3 GIPC2 IMPA2 CACNG2 MYH2 GBA3 KIF21B SDSL NQO2 FLG2 AAMDC L3MBTL1 EML6 ZFP69B HNMT EIF4EBP3 AMH TRANK1 USP40 GPX3 CNDP1 KHK COQ9 SLC7A8 LXN FBP2 EPS8L2
Column: mmc22.xlsx-Tabelle1-Protein_class_new_RBPs

Genes (47): UMOD IGF2BP2 MBNL1 HBB CA2 ELAVL1 XPO5 MSI1 GATM SON PHGDH HOGA1 SEC61A1 LDHA FAH PGK1 PUM2 LMNA SLC4A4 EHHADH YBX1 FUBP1 HAAO BICC1 HNRNPD CIRBP ARHGDIA RPL11 MYH11 CDC42 GSN LRP2 ACTN4 RMND1 ETFB FLNA SLC12A1 A1CF RPS7 RPL5 ATP1A1 FH HSPA9 SRSF1 MYH9 COPA GRHPR
Column: mmc23.xlsx-Tabelle1-Gene

Genes (342): DDX5 PRPF19 EHHADH SYNCRIP SMS TNPO2 CALR FARSA MTHFD1 PABPN1 AQR MRPS10 EIF5B HNRNPH3 YWHAG CTIF SSBP1 CFL1 SF3B1 RDX STRAP RPS8 ATXN2 HNRNPM FKBP5 ABLIM1 PGM2 TAGLN R3HDM2 HSPD1 XRN2 EIF3G MRPL12 ELAVL1 PFKM GRHPR RPL13A KPNA4 RPS11 VPS26A PATL1 SLC25A4 ANXA1 UMOD MRPS23 RPS5 VCL MRPL3 UTP4 TPM4 HAAO PARP12 TXN ALDOA EIF4A3 TFG CRYAB U2AF1 HSP90AA1 CDV3 ATXN2L ANXA7 GPD1 PBLD DHX15 RPL23A LAP3 IFIT3 MRPL38 FUS CNBP PCBP1 FTCD EIF4E EIF4G2 EIF2S2 PCK1 FIP1L1 SRSF3 EZR RPL17-C18orf32 PEPD RAB1A ANXA6 EFTUD2 COPA SNRNP70 HNRNPAB HSP90B1 CSE1L HNRNPR SLC12A1 LYPLA1 NCBP1 VPS35 API5 ASL RPS20 UPB1 ALYREF MRPS31 RHOA MRPL18 LARP4B SELENBP1 DKC1 PDCD6IP NACA HDAC6 HOGA1 EPB41L3 YTHDF2 HNRNPU PDIA4 ANXA2 ACO1 MTARC2 COL1A2 CES1 SSB POLR2A AGO2 HSPA1B PA2G4 HNRNPA3 MRPS26 GGCT LASP1 ZC3H18 RRBP1 PABPC4 TRIM25 RNMT FBL ACTR3 DDX3X HABP4 FAH AKR1A1 RTCA NES CCT7 RAB11FIP5 CDC42 HNRNPA2B1 CSTF3 YTHDF3 SEC61A1 GFM2 CLTC L3HYPDH KTN1 QDPR MSN HSPB1 ACY1 RBPMS2 APOBEC3B RACK1 SF3B4 EIF3D PDIA3 PRDX2 SAFB2 YWHAH CCT4 DDX17 SOD1 HSD17B4 SAR1A PSAT1 NUMA1 EWSR1 SF3B3 TUBA4A EIF4G1 PDZK1 HSPA4 EIF3J SPEN PLEC VAT1 ETF1 ARHGDIA EIF2A DHX29 TSLIG3A LRP2 DPYSL2 NNT IDH1 UNK CPEB4 ACTN4 RBPMS HNRNPL OXA1L ACADL IGF2BP3 RPS6 PKM EIF2S1 NME1 FLNB TARDBP KHSRP HBB CKB DDX1 EIF3E EEF1A1 LMNB2 HSPA9 RBMS2 BHMT MKRN2 FABP3 EEF2 EIF3B GLUD1 TUBB4B CNOT2 RPL12 STIP1 DES NUCLEOLIN PLS3 ACADM MSI2 NDRG1 DBNL MRPS30 PRPF40A HNRNPH2 TRA2B HADHA UFM1 MPP1 YWHAZ ALDH1L1 CCT6A TNPO3 LPP MAGOH FASTKD4 FBP1 RENBP CNDP2 CKAP4 RAN FARSB KPNB1 SERBP1 PCK2 CRK HSPA5 NQO2 YWHAQ GSPT1 MBNL1 PPIA PTMA LMNA AHNAK CCT3 RPS18 G3BP1 CMPK1 PTGR2 PSMD2 CRYL1 TAGLN2 CPEB3 NHERF1 G3BP2 MOV10 APEX1 TCP1 FUBP3 IQGAP1 OLA1 ILF2 AKAP12 EIF4H FLNA VCP YBX3 PACSIN2 RBM45 ADAR HNRNPF EIF3L BCAT2 LRBA CCT5 ZC3H7B ALDH6A1 ANXA5 RNPS1 MRPL19 RBM5 AP2M1 HSP90AB1 CLIC4 LDHB TRANK1 FH CAPN2 ALDH2 SORD MRPL44 KRT8 GPHN MRPS35 RTCB NMT1 LSM14A CCT8 ATP6V1E1 HNRNPH1 CAB39 YWHAB USP10 HNRNPA1 ENO1 CACYBP ADH5 SLC7A8 SRRM2 DAB2 LDHA PSMD7 A1CF VIM SRSF5 CCT2 GK FKBP4 EIF3H NUDC EIF4A1 SRSF10
Column: mmc24.xlsx-Tabelle1-Unnamed_1

Genes (24): CRYAB EIF3D EIF3H ILF2 DDX17 EIF3L HNRNPL HNRNPR ABLIM1 EPB41L3 RPL23A EIF3G BHMT HNRNPF MTARC2 YTHDF3 EHHADH SOD1 COL1A2 HSPA1B RPS8 RAVER1 SORD CRYL1
Column: mmc25.xlsx-Tabelle1-Diff_RNA_Binder

Genes (19): CRYAB HNRNPL ABLIM1 EIF3H CRYL1 RPS8 SOD1 YTHDF3 COL1A2 SORD EIF3G MTARC2 EIF3L ILF2 EPB41L3 HNRNPR EIF3D BHMT EHHADH
Column: mmc25.xlsx-Tabelle1-List_of_differential_RNA_binder

Genes (21): RPL17 BHMT CRYAB EIF3H RAVER1 EIF3D SORD RPS8 DDX17 EHHADH ILF2 HNRNPF CRYL1 HNRNPL EIF3G COL1A2 HNRNPR EPB41L3 EIF3L YTHDF3 SOD1
Column: mmc26.xlsx-Tabelle1-human_scRNAseq_tubules_specificity

Genes (7): DMAC2 EHHADH MSI1 BHMT NPHS2 SORD FH
Column: mmc27.xlsx-Tabelle1-Insert_Name

Paper: PMC13769472 (part 4 of 4)
